Paper: PMC11235238
Source: Rummagene, which extracts columns of genes from supplementary tables. Genes are given as human symbols even where the study used another organism, and not in the table's order.

Column: Datasheet1.pdf-2-Unnamed_1
Genes (11): CCR4 CCR6 CCR7 CD4 CD69 CXCR3 CXCR5 ENTPD1 ICOS IL7R KLRB1
